Paper: PMC12395532
Gene lists read by software from the paper's tables and supplementary files (Rummagene). Names were converted to human gene symbols, whatever the organism studied; row order is not kept.

Column: mmc2.xlsx-Table_S1-Table_S1_circRNA_DM1_signature
Genes (21): ARHGAP10, ARHGAP5, ATOSA, BACH1, BAZ2B, BRD10, CORO1C, CPSF6, FAM120A, HIPK3, MAN1A2, NIPBL, NPHP1, NUP54, PICALM, PSMB1, RHOBTB3, SAFB2, SETD3, TNIK, VAPB

Column: mmc2.xlsx-Table_S4-Unnamed_1
Genes (17): CTCF, CUX1, HNRNPK, KDM2A, PHF19, PNISR, QKI, RCOR3, RORA, RORB, RYBP, SLBP, SPEN, TNRC6A, TNRC6C, YTHDF3, ZMYND11
